Paper: PMC13732941
Source: Rummagene, which extracts columns of genes from supplementary tables. Genes are given as human symbols even where the study used another organism, and not in the table's order.

Column: v1.xml-Table_4-Unnamed_0
Genes (11): CDKN2A, EGFR, ELF3, ERCC2, PIK3CA, RB1, SLC2A5, STAG2, TERT, TP53, TSC1

Column: 12894_2026_2265_MOESM1_ESM.docx-0-Supplementary_table_1_Summary_of_mutations_identified_exclusively_in_either_the_superficial_or_deep_tumor_layer_1
Genes (5): FGFR3, SLC2A1, SLC2A3, TP53, TSC1
